Paper: PMC4381482
Source: Rummagene, which extracts columns of genes from supplementary tables. Genes are given as human symbols even where the study used another organism, and not in the table's order.

Column: 12864_2015_1464_MOESM7_ESM.xls-Sheet0-2000-2014_QIAGEN_All_rights_reserved
Genes (34): ACTA2, ATP2A2, C1QA, CA3, CCN1, CCN2, CFD, CKB, COL1A1, COL1A2, CR2, CYBB, CYP2B6, EGR1, FABP1, FADS2, FKBP5, FOLR2, FOS, GSTM1, HOOK1, HSPB8, IFITM3, ISG15, MSR1, RGS2, SELL, SFRP2, SFTPA1, SIX1, SLC2A5, TGM2, UCP2, VIM

Column: 12864_2015_1464_MOESM6_ESM.xls-Sheet0-2000-2014_QIAGEN_All_rights_reserved
Genes (41): ACTA2, ATP2A2, C1QA, C1QC, CA3, CCN1, CCN2, CFD, CKB, COL1A1, COL1A2, CR2, CST3, CYBB, CYP2B6, EGR1, FKBP5, FOLR2, FOS, GALE, GLCE, GPX3, GSTM1, HOOK1, HSPB8, IFI27, IFITM3, ISG15, MSR1, PCDH7, RNASE6, S100A11, SELL, SFRP2, SFTPA1, SIX1, SLC2A5, SMAD1, TGM2, TM4SF5, VIM

Column: 12864_2015_1464_MOESM4_ESM.xls-Sheet0-2000-2014_QIAGEN_All_rights_reserved
Genes (766): ABCB4, ABCC1, ABCC4, ACE, ACE2, ACP1, ACTA2, ACTC1, ACTN4, ADAM10, ADCYAP1, ADIPOQ, ADIPOR2, ADM2, ADORA2A, ADRA1A, ADRA1B, ADRA1D, ADRB3, AFP, AGO2, AGRN, AGRP, AGT, AGTR1, AGTRAP, AHR, AKAP13, AKT1, ALB, ALDH1A2, ALK, ALOX5, AMOT, ANKS1A, APAF1, APLN, APOE, APP, AR, ARAF, AREG, ARHGDIA, ARHGEF1, ARHGEF11, ARHGEF12, ARHGEF17, ARHGEF28, ARID5B, ASB9, ASCL2, ATF2, ATF6, ATIC, ATP1A2, ATP2A1, ATP6AP2, AVP, AZGP1, B4GALNT1, B4GALT1, BAG1, BAG6, BCAR1, BDKRB1, BIRC5, BMP2, BMP4, BMP7, BMX, BRD2, BTNL2, BUD23, C1QL1, C3, CALCR, CALR, CAMK2A, CARTPT, CAT, CAV1, CBL, CCK, CCKAR, CCL2, CCN1, CCN2, CCN5, CCNA2, CCR1, CCR4, CD160, CD244, CD36, CD38, CD40LG, CD44, CD70, CDC42, CDK5R1, CDK9, CEBPA, CEBPB, CEBPZ, CHD5, CHRM1, CHRM2, CHRM3, CHRM4, CIITA, CKAP4, CLCN5, CLDN1, CLN3, CMA1, CMYA5, CNOT7, CNTF, COL4A3, COX6A2, CR1L, CREB1, CREB3L1, CREBBP, CREM, CRP, CSF1, CSF1R, CSF2, CSF3, CSHL1, CSK, CSNK2A1, CST3, CTDNEP1, CTNNB1, CTSB, CXCL12, CXCR3, CYBA, CYBB, CYP1A2, CYSLTR1, CYSLTR2, DAB2, DAB2IP, DACH1, DAZ2, DBH, DCN, DDR2, DDT, DDX4, DEF6, DGAT2, DGCR8, DICER1, DIO2, DKK1, DLG4, DRD1, DRD3, DSP, DYNLL1, EDN1, EDN3, EDNRA, EEF1A2, EFEMP1, EFEMP2, EGF, EGFR, EGR1, EGR2, EGR4, EIF2AK2, EIF3A, EIF4B, ELK1, ELK3, ELK4, ELL, EMD, ENG, ENTPD5, EPAS1, EPGN, EPHB1, EPO, ERBB2, ERBB3, ERBIN, ERFE, ESR1, ESR2, ETS1, ETS2, ETV4, EWSR1, EYA1, F10, F2, F2R, F2RL1, F2RL3, F3, F7, FADD, FAF1, FANCA, FAS, FASLG, FBN1, FBXO32, FECH, FGF1, FGF14, FGF19, FGF2, FGFR1, FGFR3, FLI1, FN1, FOS, FOSB, FOSL1, FOSL2, FOXA2, FOXL2, FOXO1, FOXO3, FRMD6, FRS2, FZD8, G6PC1, G6PC3, GABRG2, GAD1, GALP, GAS6, GAST, GATA1, GATA3, GATA4, GATA6, GCLC, GCLM, GCNT1, GDF11, GDF2, GDF5, GFAP, GFRA2, GFUS, GH1, GIP, GLI1, GLIPR2, GLIS2, GLP1R, GMNN, GNA12, GNA13, GNAO1, GNAQ, GNMT, GNRH1, GPER1, GPR132, GPS1, GPX1, GRAP, GRB10, GRM5, GSTP1, GTF2IRD1, GUSB, H1-1, HAND2, HAS2, HBB, HCRT, HDAC2, HDAC3, HDAC4, HDAC5, HDAC6, HDGF, HEXIM1, HGF, HGS, HIF1A, HIPK2, HIVEP2, HMGA1, HMOX1, HNF1A, HNRNPAB, HNRNPD, HNRNPK, HOOK3, HOXA10, HOXD3, HRAS, HRG, HSD11B2, HSF4, HSPG2, HTR2A, HTR7, HTT, IAPP, ICAM1, ID1, ID4, IDH1, IDH2, IFIH1, IFNG, IFNL1, IGF1, IGF2BP1, IGFBP4, IKBKB, IKBKG, IL10, IL13, IL17A, IL1A, IL1B, IL1R1, IL2, IL27, IL3, IL4, IL5, IL6, IL6ST, IL9R, INHA, INHBA, INS, INSR, IPMK, IRAK4, IRF1, IRF3, IRF5, IRF8, IRF9, IRS1, IRS2, ISG15, ITCH, ITGA9, ITGAV, ITGB1, ITGB3, ITGB5, ITGB6, ITPR1, JAG1, JAK2, JUN, JUNB, KAT2B, KCNJ2, KDM4B, KIDINS220, KIFAP3, KISS1, KITLG, KLB, KLF2, KLF3, KLF4, KLF5, KMT2A, KNG1, KRAS, LAMA2, LAMC1, LDB1, LDLR, LEP, LEPR, LHX2, LIMA1, LIPE, LMCD1, LMNA, LMTK3, LOXL2, LPAR1, LPXN, LRP2, LRP6, LTBR, LYN, MAD2L2, MAP2K1, MAP2K3, MAP2K6, MAP3K1, MAPK1, MAPK10, MAPK14, MAPK3, MAPK8, MAPK8IP2, MAPK9, MAPKAPK2, MAPKAPK3, MAVS, MCAM, MECP2, MED14, MED28, MEF2A, MEF2C, MEF2D, MEMO1, MGP, MIF, MKNK1, MKNK2, MKX, MLST8, MMP13, MMP3, MMP9, MPL, MRAS, MRGPRX1, MRTFA, MST1, MST1R, MSTN, MTPN, MUSK, MYB, MYBPC3, MYC, MYCN, MYD88, MYL11, MYOCD, MYOD1, MYOG, MZF1, NACA, NANOG, NCF1, NCK1, NCOA2, NCOA6, NCSTN, NEDD9, NEK7, NEU3, NFATC1, NFATC3, NFE2L2, NFKB1, NFKB2, NFKBIA, NFYA, NFYB, NFYC, NKX3-1, NMB, NME3, NOG, NOS2, NOTCH1, NOTCH2, NOTCH3, NPPB, NPS, NPY1R, NR0B2, NR1H4, NR1I2, NR3C1, NR3C2, NR4A3, NRAS, NRG1, NRG2, NRP1, NSD2, NTRK1, NTRK2, NTS, NUCB2, NUP107, NXF1, OGT, OMG, OPRK1, ORMDL3, OTUD7B, OXT, P2RY1, PAF1, PAX3, PBX1, PBX2, PDE6B, PDGFB, PDGFC, PDGFRA, PDGFRB, PDIA3, PDPK1, PDX1, PELP1, PENK, PGK1, PHF8, PI3, PIAS2, PIK3R1, PKN1, PLA2G5, PLA2G6, PLAU, PLAUR, PLCG1, PLG, PLIN2, PODXL, POLDIP3, POR, POSTN, POU2F1, POU3F3, POU4F3, POU5F1, PPARA, PPARD, PPARG, PPP1CA, PPP1R1B, PPP3CA, PPP3R1, PPY, PRDM16, PRKAA1, PRKAA2, PRKCA, PRKCB, PRKCD, PRKCE, PRKG1, PRKG2, PRL, PROK1, PROK2, PRRX1, PSEN1, PTEN, PTGER4, PTGES, PTGS2, PTH, PTHLH, PTK2, PTPN11, PTPRR, PTX3, PURB, RAB5B, RAB7A, RAC1, RACK1, RALBP1, RAMP3, RANBP9, RAP1GAP, RARA, RARB, RARG, RASA1, RASGRF1, RBM5, REL, RELA, REN, RET, RETN, RETNLB, RFX1, RFX2, RFX5, RFXANK, RFXAP, RGCC, RHO, RHOA, RIGI, RING1, RLIM, RLN2, RNASEH2B, RNF216, ROR1, RORA, RPE65, RPS6KA2, RPS6KA3, RPS6KA4, RPS6KB2, RTKN, RUNX2, RXFP1, RXRA, S1PR2, S1PR3, SAMD4A, SATB1, SAV1, SBDS, SCN1B, SCN7A, SCUBE3, SDC1, SDC2, SECISBP2, SELE, SEMA7A, SEPHS1, SERPINA3, SERPIND1, SERPINF1, SERPINH1, SF1, SFRP4, SFTPA1, SFTPC, SH2B2, SHH, SKIL, SLC12A6, SLC1A2, SLC51A, SMAD1, SMAD2, SMAD3, SMAD4, SMAD7, SMARCA4, SMARCB1, SMARCE1, SMPD1, SNIP1, SOCS1, SOCS3, SOD1, SOX1, SOX11, SOX15, SOX17, SOX2, SOX3, SOX4, SOX9, SP1, SP100, SP3, SPARC, SPDEF, SPHK1, SPI1, SPRED2, SPRY2, SPRY4, SPTBN1, SPTLC2, SRC, SREBF1, SRF, SRSF2, STAG1, STAT1, STAT2, STAT3, STAT5B, STAT6, STC1, STK17A, STK3, SULF1, SUV39H2, TAX1BP3, TBP, TBPL1, TBX5, TCL1A, TEAD4, TEC, TERT, TEX11, TFAP4, TGFA, TGFB1, TGFB1I1, TGFB2, TGFB3, TGFBR1, TGFBR2, TGM2, TH, THBS1, THBS4, THRB, TIAM2, TLE1, TNF, TNFRSF1B, TNFSF10, TOR2A, TP53, TP53BP2, TRAM2, TRIM63, TTN, TWIST1, TXN, TXN2, UBA7, UBD, UBE2V1, UCN2, URI1, USF1, USP18, UTS2, UTS2R, VDR, VEGFA, VGF, VGLL3, VHL, VTN, WDR5, WIF1, WNT1, WNT3A, WWC1, WWTR1, XDH, XPA, XRCC5, YAP1, YBX1, YWHAG, YY1, YY2, ZBTB20, ZBTB7B, ZFYVE9, ZNF384, ZNF467, ZNF652, ZYX

Column: 12864_2015_1464_MOESM5_ESM.xls-Sheet0-2000-2014_QIAGEN_All_rights_reserved
Genes (40): ACTA2, ATP2A2, C1QA, C1QC, CA3, CCN1, CCN2, CFD, CHRNE, CKB, COL1A1, COL1A2, CR2, CYBB, CYP2B6, EGR1, FKBP5, FOLR2, FOS, GPX3, GSTM1, HOOK1, HSPB8, IFI27, IFITM3, ISG15, LST1, MKNK1, MSR1, PCDH7, SELL, SFRP2, SFTPA1, SIX1, SLC2A5, SMAD1, TCIRG1, TGM2, UCP2, VIM
